Gene lists read by software from the paper's tables and supplementary files (Rummagene). Names were converted to human gene symbols, whatever the organism studied; row order is not kept.

Genes (17): CD38 CD14 GPR15 IL7R CCR4 PTGDR2 CXCR5 CD69 CD28 KLRB1 FCER2 CD4 CXCR3 CD8A CD27 CD19 CCR6
Column: DataSheet1.docx-6-Marker

Paper: PMC12586961
